Paper: PMC8690928 (part 6 of 7)
Source: Rummagene, which extracts columns of genes from supplementary tables. Genes are given as human symbols even where the study used another organism, and not in the table's order.

Column: thnov12p0459s5.xlsx-Sheet1-Unnamed_63
Caption: Supplementary dataset 3  Click here for additional data file
Genes (1947): ZNF488, RBFOX2, NMBR, ANXA2, SF3B2, APOBEC3F, LEMD1, CRIP3, COL4A5, RAB31, ZNF782, PGAP2, PPM1N, PUS10, TEX264, ABCA1, ZNF428, LEFTY2, SDF4, TK2, SLC9A7, ENDOU, LAT, PIK3R1, FAM216A, MAK, SNX5, FHL1, CTTNBP2NL, ELAPOR1, GIN1, PTX3, CDC42BPA, MLEC, SNX11, KTN1, WNT7B, MYO16, ELF2, BCLAF3, MT1H, QSOX2, AIFM2, TRA2A, BCL2, CAD, COG6, CYTH3, ZNF816, PAXIP1, ESR1, YAP1, PCDH7, MBD5, FAM193B, NUP62, ARMH3, ZIC1, TRAF1, LOXHD1, ASAH1, ZNF557, SAMD14, DCHS2, CARS2, SCLY, FRYL, SDK2, S100P, WDR70, REV1, PMAIP1, TPH2, CBY1, RNF114, GOLGA3, KCNA4, METTL22, CYFIP1, TOP2B, TMPRSS4, CTRB1, NTM, PKD2, RPH3A, ANKRD13C, PIP5KL1, FAM90A1, NDUFS6, AVP, ADGRB2, ZBTB12, DDX5, SUPT16H, DDX4, COL9A1, ACTMAP, PGAM1, SUCLG2, RAPGEF3, SMAD7, CDK18, GRIN2C, GSTCD, L3MBTL2, NODAL, MUC13, ANO1, LEPROT, USP45, CD300LG, PPP2R5C, IL33R, THUMPD2, ENPP6, VPS13C, GPC2, PSMA2, SPATA31A5, S100A9, HYAL3, BCKDHA, ATP13A3, PPP1R12A, TFDP2, ADAP1, TMEM33, CFL2, ETV3, CFAP221, TAGLN, ALG1, RGR, PSMC4, ANKLE1, TCIM, HOXC4, PCMTD1, LUZP2, COPE, DTNA, S100PBP, IFT74, TRMT2A, GATA1, TAF1, WDR83, CCDC90B, ACSL6, ADPRH, MINAR2, TTC7B, TEPSIN, POR, GORAB, OR51G2, ITGA11, HADHB, RERGL, NLRC5, WDR7, TSNAXIP1, AKAP13, PIGQ, PKD1, CLEC4G, MRPL34, LIMA1, HS3ST3B1, VCL, CRYBB2, OLR1, UBXN6, YIPF2, EGFL7, YARS1, RMDN1, DENND3, SLC7A3, PLAAT2, ZNF841, PPFIA1, APOH, ZNF232, RAP1GDS1, ZNF567, LCE2B, RFTN2, SEMA6B, KDM3B, GRPEL2, FAM76B, NAA40, MRPS18C, SLC39A6, WDR72, CELSR3, IFT52, CEP164, MACIR, RPS7, ANKEF1, SLC39A1, FCSK, LETMD1, ZMIZ1, CALHM5, FOXP2, HLA-DQB1, GPRIN3, NMRAL1, SPATA16, RABEP2, TMEM234, TEX28, POLR3E, TRMU, ALG12, MYEOV, ABAT, SYCP1, SLC2A2, USP54, TAS2R7, CCAR1, PTPRB, SENP1, ERGIC3, ADCY9, VWA3A, NOM1, UNKL, RXFP1, GATC, AKAP17A, TMEM192, LRRIQ1, ABI3BP, VPS26C, CCDC30, CHKB, KCNJ11, TMPRSS11D, CLRN3, ALDH4A1, SYNGAP1, METAP1D, BRME1, RYR2, COMP, ATG16L2, PLEKHA5, COPS8, TCF25, HOXD12, NSUN3, DMBT1, HPS1, WFDC1, CDK19, ZNF514, IDO1, TLK2, CREB1, MAPK1, DHRS1, PAX6, ABLIM1, PLAT, COL1A1, CHLSN, FADS3, WDR12, PPP3CB, SLC35B3, CSMD1, CHN2, FMC1-LUC7L2, BSN, SPANXC, ACSL5, COMMD4, NCAPH, INSL4, RORC, WRN, PRR23B, ZNF528, MNX1, CENPU, RBM8A, GPATCH2L, AQR, SRPRB, MAP4, NAP1L2, SV2B, NIP7, ALMS1, ZNF836, EVC2, DAGLB, DNMT3A, GALNT14, MSMO1, TPM1, NANS, ARMC8, RAB3D, PPP1R1B, RDH13, DVL3, DDX23, SLC38A3, RAD23A, PRKCZ, SLC43A1, DLX4, KMT5C, UHRF2, PTPRCAP, PPP1R13B, SRD5A1, LARGE2, DAOA, IL12RB1, CHMP4A, IL7, SERPINB11, RPS3A, NUAK1, EDRF1, ZNF541, PIK3CA, CRACR2A, NISCH, CPSF4, DHX58, TGFBI, SLC27A1, LAMA1, HMCN2, RSRP1, CHTOP, FMNL1, IFRD2, ESRRB, LRMDA, TNK2, UGT2A1, TBC1D31, PPP1R14D, FCGR3A, COMMD1, UBL7, DOCK6, NECTIN2, TENM2, ZNF221, ABLIM3, PPM1L, ACVRL1, LRP1, STAP2, DNAJC1, SCARF1, PRSS50, USP35, PTBP1, CADM1, SYT12, RAB10, AKT1, AK5, GRM8, STX16, RHO, ZBTB20, ZFR, SLC25A42, SYNPR, NOP2, MPRIP, DCAF5, TIAM2, ARHGAP42, SIPA1L3, RASEF, PRR20A, SERINC4, CEP57, SLCO4A1, GBP1, IGFBPL1, PLIN1, TMEM132B, REXO4, PTCH2, PRDM10, UCK2, RADIL, PIANP, UBE2J2, LPP, PRSS36, LARP4B, CACNA2D4, CELSR1, APBB1, MID1, NELFE, GRAMD1C, CCDC32, UQCR11, TRIM71, SLC1A6, FAM151B, DLD, TUBA8, RXRG, RAD54B, MATN4, CHCHD7, CDC25A, SHISA8, KCNIP4, PAXBP1, ARHGEF39, ABCF3, GLS, FTH1, CCT3, EHBP1, NPAT, DDC, IRGC, PI4KA, LPL, TRIM22, CXXC5, FRAT1, SRCAP, LILRB5, MICAL3, ZFYVE21, OPN1SW, BID, SPINK7, CHI3L2, ZNF333, POLR2J3, CNGA3, ACAP3, SULF2, RCC1L, TNRC6B, TTC17, HTR1B, ALDH9A1, NDUFC1, STK36, NNMT, STRADB, PIGG, POLE, TMPRSS13, ANKRD44, FGD6, SLC9A3, TERF2IP, GLT1D1, ASMT, PDCD2L, PPP1R35, OGT, PHC1, VGLL4, PNPLA7, FOXP3, TBCA, FAM47E, PATJ, INPP5J, CCDC17, SLC10A7, TUBE1, PTPN3, HOXD9, AWAT1, WNT3A, PPL, INTU, C2CD3, GALNT17, SPDYE4, ANKRD31, TAGLN3, CAPZB, S1PR2, UBAP2L, EIF3A, UBE3A, SPDYC, CENPS-CORT, TP53I11, KIAA0232, PIF1, MYCBP, IQCK, SLC2A11, PDE7A, SP9, ATOH8, ZIC4, ZBTB7C, PTP4A1, ST6GALNAC4, BACE1, TADA2A, DIRAS3, MAU2, ARID3A, SLAMF7, HECTD3, CLK3, NBPF1, RAB43, HIBCH, BICRA, ITIH3, RAB8A, PTAFR, BBOF1, STRIP1, CCDC92, ATG13, CYP20A1, COL9A3, TRAP1, LIPH, ZDHHC21, GNPDA1, MMEL1, RUNX1, SYPL2, BRD10, SLC25A12, GRIN2A, DYSF, ART3, UXS1, RASA4, EIF2AK2, FUT8, PPIL3, SLC8A3, MTA2, PTK2, SPC25, MRPS11, PPARG, SLC37A1, IGSF9B, MTRFR, SFI1, RFTN1, HMOX2, ZNF273, CHSY3, RBM28, ACP6, SH3KBP1, SAT1, SLC51A, SRF, USP2, LRRC3B, PPM1J, LRRC7, SYCE3, TMEM214, STUM, COL4A3, TP53, ZNF800, DCT, CPT1B, SSTR2, BIRC3, REV3L, HOXA5, NAA15, TYK2, SUCO, FICD, CNTRL, POM121L12, FAM135B, CLTA, ADAMTSL5, DYRK4, DDX24, CDKL1, ZNF585B, PFAS, A2M, EBNA1BP2, PACSIN2, KRT15, AOC3, NRG1, HECTD4, ZP1, FBXO15, EBF3, SAMD13, TPD52L1, PRDM2, IQCJ-SCHIP1, FHIP1A, FUS, PHKA1, CASZ1, PIK3R2, RRN3, PLEKHJ1, CIT, MCF2L, SYNE1, CLEC10A, AMY2B, SMTNL1, GPR132, TMEM263, MEIS2, CTSE, ZEB2, CUTA, CTC1, TMEM273, ZNF415, COL4A2, ADAMTS19, PIEZO1, PRDM4, CUL5, GALNT11, ICA1L, SLC35A1, HOXC6, GALNTL6, ANKRD65, KRT26, CASP8, PSD, OR4N2, TULP3, DIP2B, PCP4, ARHGEF16, SLC16A2, PKM, TBC1D24, EEF1A1, PDGFD, NUP188, SPAG11B, PIWIL4, TNFRSF21, IRAG1, UBE2Q1, FMO4, ARFGEF3, DIXDC1, DCUN1D4, ACVR1, FHOD1, UBAP2, CNP, WIPI2, PDPN, SLC9A8, SCAP, PCM1, ANKRD33, MATN2, SND1, SCUBE2, LIN7A, CLC, RBPMS, SH2D4B, TNFAIP2, KCTD15, SKI, ALX1, MTCH1, ASCC3, SLC20A2, CCDC152, EPHA10, MDGA2, ETV5, ANKMY1, SALL4, AMER1, RBM4, DAPL1, TMEM167B, LRRK1, SLC39A13, STX6, BCAM, ADAM22, C5, CUX2, RHOJ, DOCK9, TSG101, NPAS1, RPH3AL, HIP1R, C1QTNF6, DTX4, POLD1, ZC2HC1B, DGKQ, PRRC2B, ITGAL, SLC5A11, B4GALT1, SP6, MOB3B, HDDC2, RPGR, ZMYM2, JPH4, KLK11, RPL7L1, LACTB2, TNFSF12-TNFSF13, COL4A1, VXN, RTKN, FLVCR2, KDM6A, EIF2AK1, GRID2IP, TBCK, MYOM2, PAQR9, TBL2, AKAP10, DGAT2, DLK1, OGFRL1, TBC1D14, DCST2, RPE65, ZDHHC16, RND3, RGS12, GTSF1, ZNF438, TRIM43B, TMEM127, PLEKHG2, LHX9, ZSCAN29, SMURF2, ZGPAT, SLC66A1, ENO2, NPDC1, PPCDC, SIPA1L2, CERS1, TTC6, PSMC6, PIK3C2B, COL10A1, ARHGAP10, C10orf67, ACTB, TMEM200C, CGB7, DRC3, CYP4F12, TNKS, EXOSC7, ACAD10, DENND6A, DDX51, ADGRB1, ABCA4, RC3H2, FGFR4, PLP1, HOXA9, EPC1, PCED1B, ARMH1, KLHL24, MLKL, POLE2, CARD8, EFHD2, TM4SF18, OSBPL5, CNKSR1, SH3BP5L, C1orf35, GAREM2, CLASP2, SLC6A11, ARHGEF7, NADSYN1, DDX11, TJP1, SCN3B, ATG2B, TMEM91, TBX18, KCNAB1, NFE2L3, HTR2C, EIF4G1, CCND1, TOP6BL, NUDT6, UPP2, FOCAD, FXR2, ZNF558, PIEZO2, TREML2, C6orf132, HECW2, EXOC1, MAN2A2, MPHOSPH9, RNF141, PLPP6, CIAO1, EFCAB6, EPS15, CCNY, TNFSF14, PEX3, VWA5B2, SLC36A4, KLF13, RBX1, ARFRP1, APBA2, ANKLE2, MPL, KAT6A, TTI2, ANO9, PNPLA3, FNBP4, CD300LD, BEAN1, SMARCAL1, FARSA, RBM45, KRT86, PER1, DLGAP1, SFPQ, ARHGEF28, GALK1, ARHGEF5, ZFPM1, GATD1, FILIP1L, ERCC1, TLR2, WRAP73, S100A6, ILF2, AKR7A2, UQCC5, HSDL1, COL20A1, GLYAT, SMYD3, PPOX, EIF3I, CBFA2T2, GBX2, CYTH4, MYO15A, BTNL9, MOK, IPO5, C3, MAP3K13, DEPDC5, SMAP2, CCDC102B, CZIB, ADA2, SURF1, B3GALT1, TNPO2, PSMD2, EFCAB5, GFM1, SH3RF2, SLC25A38, IQSEC3, ZYG11A, SNAP29, MBTPS1, NSMCE1, RAP1GAP, KRTAP19-3, RFFL, STX4, TTC14, ZBTB11, ZNF500, CACNA1C, TMEM169, ST8SIA1, RRP36, FEN1, TRIM13, ANKHD1, MLPH, DUSP28, MIDEAS, SERPINA1, IKBKB, EPM2AIP1, ARHGAP35, SYTL2, PLCB2, VAV2, UQCRC1, CAVIN3, PVRIG, PPP3CA, ENTPD4, TTF2, CSPP1, CAST, OSGEP, AK4, PAX1, FAM234B, ADGRG1, KIAA0753, PROCA1, SUPT4H1, DPH1, TM9SF3, PPP6R3, NUBPL, RPN1, MCOLN1, NAA10, POLN, NLRP1, PDZK1IP1, ST8SIA5, ABL2, PHYH, IKZF1, TGIF1, MINDY4, RFC1, CEP112, ESD, TRIAP1, C10orf71, SIGLECL1, EXOC6B, ZNF687, QSOX1, CEACAM6, TBX1, ARMC1, ARNT2, ARHGAP4, USP9X, PGPEP1L, ZNF384, OR5AU1, ZNF875, MIA2, MAPK9, COG8, AAGAB, PIK3R3, ZBTB34, BLCAP, PSMD9, S100A13, ENTPD6, TARBP1, ITGB1BP1, VN1R3, MB21D2, UNC13A, LYSET, GNL1, STK11IP, LPCAT2, ZSCAN5A, PPME1, CST6, PRKCH, UGT2A3, SHISA6, KARS1, ANGEL1, MAP6, C1QTNF9B, KCNAB2, SF3A2, NDUFB2, ODC1, ZC3H12C, ZDHHC6, RIN1, NCOR2, CHID1, TM4SF19, SH2D4A, HCLS1, ANKS1B, PRIM2, F7, TMEM108, JAG1, PIGS, WDR74, TP53BP1, PLPP3, POPDC3, GOLGA4, HNRNPLL, FHOD3, IKBKG, AKAP6, GPM6A, UBE3B, LINGO3, RNF145, SULF1, RTN4R, FARP1, CSF3R, FBXW12, SLC25A45, EVC, LRPPRC, TCAIM, LCT, EML2, ATM, PPFIA4, FZD10, SLC36A1, GNG7, PDZRN3, NOL8, SAMM50, DENND2B, SETD1A, ZNF28, RASL10A, SLC25A40, PLG, ZNF677, SART3, VCP, FCRL3, PFKM, CFAP90, UAP1, EIF2S2, ISG20, FAM43B, ACOT11, NAB1, MMP17, RBMX2, SAYSD1, ITIH6, HJV, BIRC6, WAS, TGFBR3L, NMNAT1, KIF5C, IZUMO4, ORC4, GUSB, KCTD4, WBP2, TTC4, BLTP2, PPP1R12C, TBC1D17, PISD, PRXL2C, EIF4E3, MEGF8, H4C4, ZPBP2, PABPC1, CLUH, PLEKHH3, DHX40, IQGAP2, DECR1, TDG, UBL5, SAP30BP, RAD9B, HEATR6, INPP5D, OR4X1, NAGPA, SPPL2A, PRDX2, CLEC5A, AFG2A, C4BPB, U2SURP, KIFC1, SYT1, SYNE2, USP30, HAUS6, CXXC1, MAP3K5, FHIT, LZTR1, SOBP, AK1, SMC6, C6orf118, TFAP2B, HOXA7, DDX50, DDX31, HSPD1, XKR6, PPP1R37, ANO3, GATAD2A, KRTAP22-2, LLGL2, SEC31B, LMX1A, NKAIN2, MAP3K10, UBE2Q2, GRB14, METTL3, TMC5, TAF6, EHMT1, LCE2C, IGSF11, RAB3IP, CBLC, GBP2, RPL37, B4GALNT3, GRHL2, PITPNM1, GADD45G, SPAG6, EXOSC1, HGS, FGF5, MKX, CNTN1, NRDE2, ABCB11, OR9A2, RGS8, ATP2B2, LTBP4, CNOT1, QTRT1, SCFD1, MADD, CFAP70, FLNB, LRATD1, AQP7, LOXL2, FER1L6, BICC1, NPC1, GDF9, MFSD1, IFITM2, RRAGD, CCDC68, MAPK3, MYO9B, SLC4A5, DNAH10, CCS, B2M, SLC30A3, DNAH17, PDE4B, RBM3, RPS4X, CSTPP1, FNDC9, COL4A6, NHLRC4, DHRS11, MTA1, IL15, MIB2, LIG1, FCHSD2, GPRC5C, ZNF395, CDH1, RANBP9, MRPL11, AUTS2, CLMN, GFER, SCG5, KCTD6, GRXCR1, TUBG1, VSNL1, TMEM260, ARHGEF10L, PHKB, GNL3, KCNMB2, PPP3CC, TLN2, SLC4A7, CKLF, TBC1D7, CDPF1, LRRC23, NUP93, FOXN4, GSTA4, OCRL, CEP85, CBFB, ASB9, ZNF226, OR4F5, PEX12, CAGE1, SF3B3, RWDD4, NBAS, TRIM45, MYO1D, IRAK1BP1, DPY30, CCPG1, SIDT2, UBE4B, AGXT, CRKL, UBR4, AFF1, DDX18, LSM14A, EML6, NR1H2, PPP1R21, TUBGCP5, PAPSS1, PPP6R1, BRI3, CYTH2, ADAM10, C9orf40, GNA15, MAPK10, DNPEP, PRKD3, OSBPL7, SEC31A, REPS2, MSX1, TRIO, B3GNT7, PGK1, NDUFS7, GAS6, HBM, RBM4B, CTNNA2, PDE4C, SENP2, KLF6, HNRNPM, NMS, ATP1B2, PKIB, MARK3, RALGAPB, SURF2, RIN3, FDFT1, HMG20A, XRCC3, DAB2, ELF5, TNR, NAGK, CCZ1B, ZNF527, THOC1, CTBP1, KIF1C, ABHD17A, PET117, RNF24, ADAMTS13, CCNG1, SRRM4, ATG16L1, ITFG1, ELAPOR2, LACTBL1, MYO5C, GLRX5, FOXK1, CFAP36, KNOP1, ANGPT1, FOXL2NB, IL2RG, CIMAP1D, GATM, DMD, SKIC2, SYNGR3, TUBD1, FOXL2, APP, ARMC6, TIE1, MYO1C, CDH22, SPECC1L, MORC3, IFNG, ELAVL3, MMP20, MTMR4, TNFSF12, SH3BP5, KCNG2, NUDCD3, TANGO6, SOX6, GAR1, TUT1, MATK, BATF2, RBMS1, SRGAP2, CDK5RAP1, ARPP21, FEZF1, POLD3, ILF3, ZHX1, MAB21L2, DNAJC18, BPIFC, TRAFD1, SRSF11, ZFP64, OGFOD3, VN1R2, FKBP9, NAV2, PARP15, H4C3, NELL1, HOXC12, FAHD2B, RAB4B, RARG, SERPINB8, GCLC, THOP1, MCUB, KCNC4, CTIF, SEC63, SLC35D3, ATP5F1A, HNRNPA1, KIF1A, FAABTP, ICAM3, MAPKAPK3, ELP2, PDE12, ZNF880, GSX1, ZC3H18, GPC1, MOB3A, MACF1, MMS19, ESPNL, SAG, MEIOB, COX6B2, NEB, IGSF10, ZNF672, LBP, RSRC1, TMEM18, AARSD1, TJP2, WDR36, GNAS, IRX5, DET1, AGFG2, QTRT2, TLE4, TMEM183A, SPSB2, CPAMD8, RPS13, RAPGEF2, INTS6L, SULT2B1, NR3C2, SLC45A4, SLC18A2, MRPL1, CERS4, MUC5B, YTHDF3, NCK2, ADAM15, ARX, IL17RC, NRXN2, HBD, ORC2, NCKAP1, ECT2L, SLC9A5, LHFPL6, FAM111A, CRYGN, MCRS1, ATP8B4, EPHB4, RASSF8, FRRS1, ETV1, WWP2, DIMT1, ATP13A1, KLC1, DCK, MAS1L, PYGB, IPO11, AP1S1, DHPS, COLGALT1, OPRK1, CREB3L4, CDC25B, SLC8A1, PCDH20, TRARG1, HIRIP3, LRIT3, UROD, CCDC190, SLC12A9, SLC5A10, DNMBP, ELFN2, DMGDH, HDAC2, PYHIN1, RALGDS, LAMA5, SEMA4A, SPHKAP, ABCB8, CCAR2, ARHGDIB, DDAH1, UBR5, TRAF3, ALDOC, AVPR1A, TBCD, GRIP2, NOL11, SMARCC1, PPP1R12B, CUL3, CEPT1, PEX19, KRTAP17-1, ZRANB3, SLC34A1, RTRAF, MT1G, NUP42, RPL30, LYLDT1, EED, USP19, SSU72L2, LCP1, PHAF1, FBXO6, PI4KB, SLC15A3, PRCP, SLC19A1, TANC2, PSG4, FHAD1, NT5DC2, RAI1, KLC4, ECHDC3, PDGFRB, MYLK, SLC16A1, FECH, LIPA, FAM187B, RASGRP1, RPS6KA2, PITX2, ITGB6, PDZK1, BDP1, LTBP3, EXOC4, DMP1, CFI, ACAN, DCHS1, OSM, R3HDM2, SPTBN4, PRPSAP2, OPN1MW2, PSME4, MTMR7, ITLN1, GJA3, AFDN, ZC3HAV1, ALG14, MGAT5B, DBH, PLEKHA7, SYNPO2L, HPD, DCAF8, BDKRB1, BCAR1, SLC25A32, NUBP1, ITK, SLC19A3, SCP2D1, BCR, RIOK1, B3GAT3, SERPINB4, KRTAP6-3, IRX2, WTIP, DYRK1B, SLC25A21, CIBAR1, GSAP, CSNK1G2, CCDC25, IL27, ABCA8, TSC22D1, SYT14, PPP1R3E, NECAB2, ATAD2B, RANBP1, PHACTR3, FMO1, AMZ1, EMILIN2, CDC42BPG, PPP2R2C, DUSP23, ZNF638, TAMALIN, TP73, ZHX3, FFAR1, HEATR3, TARS3, FUBP1, LUC7L, BBS7, AGBL5, NCAPD3, ACP3, TAF4, FNTB, CD101, NAV3, AKT1S1, WDPCP, FAM178B, FAM184B, ERVFRD-1, ST6GALNAC2, MRPS24, SORL1, RARRES1, LAMTOR1, KMT5B, GCFC2, SAR1A, ABCC10, CTDP1, DEPDC1B, EHD2, USP43, CARF, RPTOR, EVA1C, P4HB, CECR2, CCDC138, BRAP, S100A1, LRBA, TNC, BHMT2, NT5C2, HEATR4, KCTD3, F11, CDYL2, LRRC37A2, ZFP36L1, HSPG2, CRISPLD1, ZNF721, PRR5L, OXA1L, PLEKHB2, PLEKHM2, STIM1, CCDC88A, CATSPER1, SLC18A1, LYZL4, PGM1, TRPA1, KYAT1, TRAPPC11, ALS2, SLC22A3, RHOXF2, NAV1, MALT1, ZNF200, CRB3, AMOTL1, ANGPTL3, SSTR5, WT1, DBF4, YWHAB, SLC25A29, MROH7, LIAT1, TBXAS1, KLC2, CCDC40, SCAMP1, TRAPPC12, DMWD, CHD9, WDR25, RBM42, ASPSCR1, CNPY4, EMSY, MAP3K19, RNF157, ADH5, PPIH, SLC12A1, TBCC, MTCL3, COL16A1, ARPP19, COPS7B, FAN1, TAF7L, UBA7, MSI2, PLEKHN1, LGALS9, SIL1, MOSPD1, MAP3K4, IL10RA, TPRA1, CEP95, PADI1, EFCAB12, COMMD5, CLDN22, SLC25A1, NABP1, ADCY2, ELN, LZTS2, PTK2B, CPSF3, INO80B, POLR3A, AMPD2, SPOCK1, VWA3B, EVL, PDE4DIP, CYP19A1, DUSP16, AXIN1, XPO1, AVEN, TWIST1, BOLL, ZNF461, EML3, C16orf89, TFAP2A, PXK, IL15RA, ITIH4, TGM5, NEFH, IVNS1ABP, ANK1, ANKRD6, CHST6, CPB1, XRCC1, ABCA13, NOL6, MRPL2, MOCS1, CCDC86, PLCE1, HOOK2, GAS7, IRF4, TMEM258, NRN1, CCDC85C, FGF13, DYRK2, RHOBTB3, SPMIP2, ABCC12, PIP4K2A, MYO7A, SPOCD1, ADCY3, EHD1, TBC1D9, MYO1A, KCNF1, CAMK2B, PIM1, RAB35, NOP9, GPR146, ELMO3, MYZAP, MAP1S, TNIK, USF3, CNRIP1, C8orf58, ATN1, CSGALNACT1, BMERB1, DPP4, ACSS3, NETO1, AIFM3, MCTP1, SHANK2, GTF2H3, AP2A2, CKLF-CMTM1, MEST, DPCD, SRBD1, SLC26A2, SP140L, CDK11A, EFR3A, KRTAP4-6, SLC4A10, MPP2, ARL14EPL, ANKRD18B, POM121, KCNE3, TMEM87A, GRSF1, ZNF573, MRPL36, ZNF682, FAIM, CYP2F1, UNK, D2HGDH, SIM2, RCN1, GRIN1, SUGP2, ABCA6, RABGAP1L, GTPBP2, ATG4D, DYNC2I2, CLDN11, MAZ, TMPRSS2, MAPT, SELENOP, BSG, MAN2B1, RAPGEF5, MBD1, KCNIP2, ATP5PF, CSTF2T, PTTG1IP, WAPL, BMP2, PUS1, CEACAM8, OPA1, DMXL1, CPED1, TMEM95, APTX, RHBDD1, XPO5, TNRC6A, G3BP1, CHD1, VSIG4, PMEL, TBC1D9B, INTS8, EPG5, MSC, SORBS2, MYO18A, MB, RBM41, MAP2, PYCR1, LONRF1, SOCS7, CDC40, GTF3C5, FGGY, TMEM31, SNTB1, NGEF, ALDH3A2, HERC5, CYC1, DCTN4, SLFN13, ABHD12B, POLA2, GDF1, PTH1R, PPFIA2, MYCBP2, CDKL2, AXDND1, ZNF628, CYP3A7, CNTN2, PPP4R4, CMKLR2, PCDHAC1, PIDD1, SERTAD3, ALDH1A2, TCP10L, PPFIBP1, ELMO1, COMMD9, MRPS5, LEPR, ARMS2, GFM2, KIAA1549L, PPM1B, TANK, ITGB1, DLX6, GOLGA7B, ANGPTL5, OLFM1, SAMHD1, PIGH, TSC2
